Paper: PMC7131892 (part 210 of 222)
Gene lists read by software from the paper's tables and supplementary files (Rummagene). Names were converted to human gene symbols, whatever the organism studied; row order is not kept.

Column: NIHMS1554664-supplement-Sup_DataSet_6.xlsx-GO_Astro_PD-Unnamed_255
Genes (19): ALKBH4, ARHGAP35, ARL6IP5, CRACR2A, CSNK1G3, EGFLAM, LRRC4C, MYO5A, NLRP3, PAK2, PRKG1, PROK1, PSMB11, PSRC1, RNF166, RNPEP, SOCS6, TMBIM6, UBE2O

Column: NIHMS1554664-supplement-Sup_DataSet_6.xlsx-GO_Astro_PD-Unnamed_256
Genes (18): ANAPC2, CAMK2D, CITED2, CYP4F2, DUSP10, ENPP1, IGF1R, LCK, LDLR, NGF, PINK1, PKIA, PTPRJ, PTPRO, RACGAP1, RSPH1, TYMS, USP17L2

Column: NIHMS1554664-supplement-Sup_DataSet_6.xlsx-GO_Astro_PD-Unnamed_257
Genes (19): BLOC1S4, BOK, CCAR2, CFAP410, CRTC3, DRD2, EPS8, GAS6, KIDINS220, MAP3K21, MYO1C, NECTIN2, PDGFC, RELL2, S100A9, SOCS5, SPC24, TIMM22, USP17L10

Column: NIHMS1554664-supplement-Sup_DataSet_6.xlsx-GO_Astro_PD-Unnamed_258
Genes (17): BST2, C1QTNF2, CALM2, CALR, CCNH, CFAP157, COL6A3, FBXW5, FZD8, GNG2, LATS2, MARVELD3, OPA1, OPRPN, POU4F2, SHH, SSTR5

Column: NIHMS1554664-supplement-Sup_DataSet_6.xlsx-GO_Astro_PD-Unnamed_259
Genes (18): APRT, FEZF2, FGD2, GMFG, IFNA10, KCNE2, LDLRAD3, NEK8, NOL3, PDCD4, PDGFRA, QARS1, RPS27A, SERPINI1, SYK, TAFA3, TAL1, UBE2U

Column: NIHMS1554664-supplement-Sup_DataSet_6.xlsx-GO_Astro_PD-Unnamed_260
Genes (18): EGFR, ETAA1, IFI16, JUN, KLHL21, LILRB2, LRRC15, MBD5, NCOR1, PPP1R1C, PSMD4, PTPRD, SOCS1, SQSTM1, SSTR2, TAOK3, TMPRSS6, TSC1

Column: NIHMS1554664-supplement-Sup_DataSet_6.xlsx-GO_Astro_PD-Unnamed_261
Genes (18): AIM2, ARRB2, CAP1, CFDP1, CST9, FOXO1, IGFBP3, ILK, LAMP1, LEPROT, MDFIC, NAPEPLD, OXTR, PEAR1, RALB, TGFA, UBE2N, UBR1

Column: NIHMS1554664-supplement-Sup_DataSet_6.xlsx-GO_Astro_PD-Unnamed_262
Genes (18): ACBD4, ADGRE3, AMFR, CPEB1, FABP1, IRS2, KLHL11, MAP3K7, MBIP, MFHAS1, P2RX2, PPBP, RAG1, SHANK2, SMAD4, SNCA, TNIK, WFIKKN2

Column: NIHMS1554664-supplement-Sup_DataSet_6.xlsx-GO_Astro_PD-Unnamed_263
Genes (18): ACLY, AGAP2, BACE2, BTLA, GCGR, GPD1L, KNCN, NTRK2, PCOLCE2, PER1, PODN, PRDM15, PRKAR1B, SFRP2, STX3, TPRA1, UBE2J2, WNT3A

Column: NIHMS1554664-supplement-Sup_DataSet_6.xlsx-GO_Astro_PD-Unnamed_264
Genes (18): AGT, CALR, DHRS3, DIAPH1, GLMN, GNL3, HNRNPU, IFNA2, KPNA2, LILRB4, NOTCH1, PDGFC, SIRT3, SMAD3, SPINK1, UBQLN4, VAMP2, WNT7A

Column: NIHMS1554664-supplement-Sup_DataSet_6.xlsx-GO_Astro_PD-Unnamed_265
Genes (18): ACTR10, AKT1, ATP6V1E2, C1QTNF2, CAB39, CASP3, CDC25A, CRK, DISC1, GALR2, PAK1, PRTN3, PSMC2, PTPRR, TNFRSF4, WFDC5, YOD1, ZFYVE27

Column: NIHMS1554664-supplement-Sup_DataSet_6.xlsx-GO_Astro_PD-Unnamed_266
Genes (18): ACBD3, CBLC, CCNF, CFAP36, CNKSR3, FGD2, GRIP1, HBG2, INTU, LGALS3, LYN, NOD2, PI16, RPS3, SH3BP5L, SPRY2, ZNF746, ZP3

Column: NIHMS1554664-supplement-Sup_DataSet_6.xlsx-GO_Astro_PD-Unnamed_267
Genes (18): CFAP221, CST6, DBNL, DRD2, EGFR, HDAC2, IGF2, INS, MAD2L1, PDCD1, PID1, POLR2A, PTGDR2, PTTG1, SNAP25, TIAM1, UBXN1, WTIP

Column: NIHMS1554664-supplement-Sup_DataSet_6.xlsx-GO_Astro_PD-Unnamed_268
Genes (18): ANAPC10, ASB18, BBS5, CDKN2B, CHI3L1, CMKLR2, DLC1, GH1, IMPACT, LAMTOR1, LRRK2, MMD2, NFKBID, NLRP12, NRG1, SFN, SRC, SYVN1

Column: NIHMS1554664-supplement-Sup_DataSet_6.xlsx-GO_Astro_PD-Unnamed_269
Genes (17): A2M, ABI1, ANKZF1, CDKN2A, CHIT1, DNALI1, DUSP15, EPHA2, GPER1, HMGB1, LRP8, MRGPRX2, NPLOC4, PTTG1, SERPINA1, TMIGD2, UBASH3B

Column: NIHMS1554664-supplement-Sup_DataSet_6.xlsx-GO_Astro_PD-Unnamed_270
Genes (16): ANGPT1, CD55, CDCA7L, CFAP100, CHEK2, KIT, LRRTM4, MCL1, PDGFA, PRAM1, PTPRJ, RYBP, SERPINF2, TAOK2, TXN, VCP

Column: NIHMS1554664-supplement-Sup_DataSet_6.xlsx-GO_Astro_PD-Unnamed_271
Genes (17): AMPD3, BTBD9, CD47, DYRK3, FADD, IFT122, KLF4, KPNA7, LRRK1, PAK1, PALM2AKAP2, PRDX3, PSMD6, SERPINB2, SHH, SMCR8, TIRAP

Column: NIHMS1554664-supplement-Sup_DataSet_6.xlsx-GO_Astro_PD-Unnamed_272
Genes (17): ACTG1, ADA, ADRA2A, BRAF, CCDC88B, CHMP4C, DAB2IP, DOCK2, DUSP10, IFNA1, NPAP1, RCHY1, RHO, RPS3, SPINT1, UCHL1, UMODL1

Column: NIHMS1554664-supplement-Sup_DataSet_6.xlsx-GO_Astro_PD-Unnamed_273
Genes (17): ADAM9, CALM2, CD300LF, DSG1, FMNL2, MAD2L1, PLCG2, RABGEF1, RAG1, SLC39A10, SLC9B1, SOX17, SPINK6, TAOK2, TLR4, UBC, UBE2F

Column: NIHMS1554664-supplement-Sup_DataSet_6.xlsx-GO_Astro_PD-Unnamed_274
Genes (17): ACKR3, ADAM8, ANAPC10, CEP295NL, DSC1, FLCN, GSAP, IL7R, LATS2, MAFK, MYC, PPP1R9A, RAD21, SERPINB7, SLC9B2, SRC, STING1

Column: NIHMS1554664-supplement-Sup_DataSet_6.xlsx-GO_Astro_PD-Unnamed_275
Genes (17): A2ML1, BACE1, CCL21, CDK5, CYSLTR2, DMTN, INTU, LRTM1, NPNT, OSTF1, PAPSS2, PDCD4, PELI1, PTTG1, SAMSN1, SOCS4, UBE2G2

Column: NIHMS1554664-supplement-Sup_DataSet_6.xlsx-GO_Astro_PD-Unnamed_276
Genes (17): ADRA2A, BTBD6, CDC42SE2, DEPTOR, DPP4, F5, HAVCR2, IL12A, LIMD1, OAZ2, POC1A, REEP3, RIPK1, RIT2, RXRA, SERPINB12, SHH

Column: NIHMS1554664-supplement-Sup_DataSet_6.xlsx-GO_Astro_PD-Unnamed_277
Genes (17): ARRB1, CAPZA2, CD36, CLPX, EPB41, GRM1, HHIP, KPNA4, LGALS9, NPM1, PDCD1LG2, PPEF2, SKA3, SLIT2, TMUB1, UBC, UBOX5

Column: NIHMS1554664-supplement-Sup_DataSet_6.xlsx-GO_Astro_PD-Unnamed_278
Genes (17): ARF6, ARHGAP35, BANK1, CD63, DEFB1, FAF1, GP1BB, MBIP, NEK1, P2RY12, PPP1R27, QRFPR, SFRP2, SH3RF2, SMAD3, TMEM67, ZNF335

Column: NIHMS1554664-supplement-Sup_DataSet_6.xlsx-GO_Astro_PD-Unnamed_279
Genes (17): ABRAXAS2, ADAM8, ANGPT1, ANXA2, CARD11, CD109, COL25A1, GNS, H3C14, KALRN, NKX3-1, PRKN, PTAFR, RASA1, SORL1, TMEM67, VCP

Column: NIHMS1554664-supplement-Sup_DataSet_6.xlsx-GO_Astro_PD-Unnamed_280
Genes (17): ADAM17, CFAP410, DCUN1D5, DUSP2, ENTR1, HBE1, HGS, NLRP7, PNP, PPIA, PRKACG, PRKCA, PSMC3, RAC3, TMBIM1, TNIP1, WFDC10B

Column: NIHMS1554664-supplement-Sup_DataSet_6.xlsx-GO_Astro_PD-Unnamed_281
Genes (16): ABTB2, ACSL1, CAB39, E2F7, GAS6, HBG1, ITGB2, LIMS1, MAP2K5, NCK1, POM121, SPINT2, TNIK, TOX, TTC8, UBE2L3

Column: NIHMS1554664-supplement-Sup_DataSet_6.xlsx-GO_Astro_PD-Unnamed_282
Genes (17): AK8, ATP6V0C, BTRC, CD3E, CKAP4, GRM1, HAS2, IFNA7, IPO4, LRRC4C, PPP1R2, S100B, SERPINF2, SH3RF1, THBS1, XDH, ZFYVE19

Column: NIHMS1554664-supplement-Sup_DataSet_6.xlsx-GO_Astro_PD-Unnamed_283
Genes (17): AGBL2, ANAPC16, BAG5, BRSK1, FADD, HBD, KLRK1, LRRC19, MME, PPP1R15B, PRKCE, PTPRJ, RAC1, RPLP1, UBE2H, UCHL1, WNT7A

Column: NIHMS1554664-supplement-Sup_DataSet_6.xlsx-GO_Astro_PD-Unnamed_284
Genes (17): ARIH1, CCDC68, CENPV, CHRNB2, DBNL, EXOSC6, IFNA14, MAP3K7CL, PINK1, PROS1, RAB1A, SESN3, SOCS5, STAT3, SUMO2, TNIK, TOMM20L

Column: NIHMS1554664-supplement-Sup_DataSet_6.xlsx-GO_Astro_PD-Unnamed_285
Genes (17): ANAPC16, DMTN, DRD2, DVL3, FGG, FHIT, IFNA13, IL10, KIF7, KPNA5, PLCE1, PLK1, PPEF2, SOCS3, TIAM1, TLR9, WFDC13

Column: NIHMS1554664-supplement-Sup_DataSet_6.xlsx-GO_Astro_PD-Unnamed_286
Genes (17): ATM, CIB1, FGA, FGF18, FMNL3, HSP90B1, IFNA17, MAP3K7CL, MAPRE2, MIF, MPHOSPH8, PARP16, PSAP, STXBP1, SUN5, WFDC12, ZFYVE28

Column: NIHMS1554664-supplement-Sup_DataSet_6.xlsx-GO_Astro_PD-Unnamed_287
Genes (17): ARRDC1, AVPR1B, CALM3, DNAAF19, FGB, FLRT2, HNRNPD, HYOU1, IFNA4, LARP4, LGALS9, NKX3-1, PLK1, SH3RF2, SHLD3, TIAM1, TLR4

Column: NIHMS1554664-supplement-Sup_DataSet_6.xlsx-GO_Astro_PD-Unnamed_288
Genes (17): COL4A3, ECI2, FBLIM1, FGF18, FGF2, FRMD5, GDF6, GP1BA, HBB, IGF2, LRRC3, LYN, MAP1A, PCBP2, PSMB7, RAB8A, TKFC

Column: NIHMS1554664-supplement-Sup_DataSet_6.xlsx-GO_Astro_PD-Unnamed_289
Genes (17): ADAR, CDT1, DRAXIN, FBXO22, GHRL, HMGA2, IGLL5, IL33, LYN, MALT1, NODAL, NPY4R, PDE5A, PRELID1, RILP, SOCS1, SRC

Column: NIHMS1554664-supplement-Sup_DataSet_6.xlsx-GO_Astro_PD-Unnamed_290
Genes (15): AZU1, C2CD3, CENPE, CRIP1, EFNA1, IRF4, ITGB1, LRP5, NPTN, NRG1, PDE6G, PDPN, TUBA1A, UBXN6, ZNF675

Column: NIHMS1554664-supplement-Sup_DataSet_6.xlsx-GO_Astro_PD-Unnamed_291
Genes (15): CRADD, EGF, GHRL, GSTM2, INKA1, KCTD5, KIF5C, KIT, MAP1LC3C, PDCD4, PDLIM5, PLPP3, PRCP, RASGRP1, TUBA1C

Column: NIHMS1554664-supplement-Sup_DataSet_6.xlsx-GO_Astro_PD-Unnamed_292
Genes (15): ANG, ANTXR1, BRAF, CAMK2N1, CCL19, CDC42EP3, CDK2AP2, DDB1, DDRGK1, FOXO1, GGH, MAPK8IP3, NRG1, RTN4RL1, SEPTIN2

Column: NIHMS1554664-supplement-Sup_DataSet_6.xlsx-GO_Astro_PD-Unnamed_293
Genes (15): ATF3, DUSP2, DYNLRB2, ITPR1, KIT, MPLKIP, MRTFB, PBK, PDE6H, PHB2, RHOD, ROBO1, SDCBP, TRIM46, UBE2J1

Column: NIHMS1554664-supplement-Sup_DataSet_6.xlsx-GO_Astro_PD-Unnamed_294
Genes (15): ARPC2, BRAF, CDC25C, DLG5, DUSP6, GCGR, HEXIM1, LRRTM1, NDNF, RNF187, SEPTIN2, SERPINA9, SMG5, TCTN2, THBS1

Column: NIHMS1554664-supplement-Sup_DataSet_6.xlsx-GO_Astro_PD-Unnamed_295
Genes (15): ADAM10, CALM3, DAG1, DIO2, DUSP19, MAP3K12, MBIP, ODAD2, PPP3R1, REEP4, RNF181, RTN4RL2, SERPINA6, SPTA1, XDH

Column: NIHMS1554664-supplement-Sup_DataSet_6.xlsx-GO_Astro_PD-Unnamed_296
Genes (15): ACTR2, ARRDC4, ASB14, DRD3, ING2, NCF1, NKX6-1, POM121L12, RNF149, SAA1, SERPINA11, SHC1, TMEM129, UMOD, USP47

Column: NIHMS1554664-supplement-Sup_DataSet_6.xlsx-GO_Astro_PD-Unnamed_297
Genes (15): ARL13B, CPTP, CST5, DNAJC13, DVL3, NTRK3, PAQR3, PEDS1, PRKAR1B, RGS14, RYK, SHC1, STAT5B, UBE2V2, WWC2

Column: NIHMS1554664-supplement-Sup_DataSet_6.xlsx-GO_Astro_PD-Unnamed_298
Genes (15): CENPX, CST2, DRD5, FCRL3, FTCDNL1, GNG3, IDH1, IQGAP1, JUP, LRRK2, PDE3B, UBE2V1, WNT10B, ZC3H12A, ZMYM6

Column: NIHMS1554664-supplement-Sup_DataSet_6.xlsx-GO_Astro_PD-Unnamed_299
Genes (15): CAMK2N2, CNTROB, CST1, DHFR, DIRAS3, FGFR4, GPD1L, ITGAV, LYN, MELTF, NET1, PARN, SPOCK3, TACR3, UBE2E1

Column: NIHMS1554664-supplement-Sup_DataSet_6.xlsx-GO_Astro_PD-Unnamed_300
Genes (14): ANXA3, BANK1, CDK1, DVL3, FAM161A, LEP, MGMT, NAA80, PDCD6IP, PEA15, PLXNB1, PRKCD, RPS2, SERPINA3

Column: NIHMS1554664-supplement-Sup_DataSet_6.xlsx-GO_Astro_PD-Unnamed_301
Genes (15): ALOX15, ARL6IP1, CDK1, CNGB3, DENND6A, DLC1, GLIPR1, INCA1, MC1R, PDPK1, PTPRR, TMEM158, UBB, UVSSA, VANGL2

Column: NIHMS1554664-supplement-Sup_DataSet_6.xlsx-GO_Astro_PD-Unnamed_302
Genes (14): CDK5, CNKSR3, FNTB, GABARAP, LONRF2, MAPKAPK2, PPP1R26, SCIMP, SERPINB9, SLC15A4, SPRY1, TOM1L1, TRAF6, ZNF16

Column: NIHMS1554664-supplement-Sup_DataSet_6.xlsx-GO_Astro_PD-Unnamed_303
Genes (12): ADCYAP1, CDCA4, DUSP19, DUSP7, GNG3, GPR84, MRTFA, PDZD8, RNF34, SART1, TTLL6, UCHL1

Column: NIHMS1554664-supplement-Sup_DataSet_6.xlsx-GO_Astro_PD-Unnamed_304
Genes (13): F2RL1, FGF19, KIF5B, NSMF, PDGFD, RABGEF1, RHOF, S100A12, SOCS6, SPINK14, TRIAP1, WRAP53, YES1

Column: NIHMS1554664-supplement-Sup_DataSet_6.xlsx-GO_Astro_PD-Unnamed_305
Genes (13): BCL2L1, FLCN, FOXC2, GMFB, ILK, MINK1, PEA15, PKHD1, RNF139, SLC27A2, SOX7, SPINK1, TGFA

Column: NIHMS1554664-supplement-Sup_DataSet_6.xlsx-GO_Astro_PD-Unnamed_306
Genes (13): CASP3, CCNYL1, DEPTOR, GRB2, NDEL1, OPRPN, PGK2, PIK3R5, SERPINA1, SOCS5, SRP14, SYCE1, VANGL2

Column: NIHMS1554664-supplement-Sup_DataSet_6.xlsx-GO_Astro_PD-Unnamed_307
Genes (13): CARD14, CD28, CDC42SE1, EIF2AK3, ENC1, EPB42, FZD5, GPER1, IQGAP1, MAPKAPK2, MROH2B, OR1A2, RASA2

Column: NIHMS1554664-supplement-Sup_DataSet_6.xlsx-GO_Astro_PD-Unnamed_308
Genes (13): CALR, CRTC3, CYCS, DNAI2, DUSP19, FBP1, ISLR2, PAQR3, PPEF2, PPP1CA, RPTOR, SERPINB2, USP19

Column: NIHMS1554664-supplement-Sup_DataSet_6.xlsx-GO_Astro_PD-Unnamed_309
Genes (13): CFAP46, CKS1B, CRK, CST9, INAVA, INKA2, ITGAX, KAT5, PTPN11, S100A12, SH3RF2, TNFRSF11A, WNK2

Column: NIHMS1554664-supplement-Sup_DataSet_6.xlsx-GO_Astro_PD-Unnamed_310
Genes (13): CDC42EP5, COMMD1, DACT1, DRC3, DYRK1A, EGR3, ERBB2, PDPK1, PROK2, STYX, TGFA, TNFRSF10D, TNKS

Column: NIHMS1554664-supplement-Sup_DataSet_6.xlsx-GO_Astro_PD-Unnamed_311
Genes (13): ADORA1, CREB3L1, DAPK3, EVC2, FZD5, GALNS, MYADM, PRDX3, SOD1, SPRED2, TNFRSF10C, TRIB1, ZNRD2

Column: NIHMS1554664-supplement-Sup_DataSet_6.xlsx-GO_Astro_PD-Unnamed_312
Genes (13): AKT1, CCDC63, DUSP2, INAVA, NDRG2, NEK10, PAK2, PLN, SHOX2, SMARCC1, SPACA3, VEGFB, WFIKKN2

Column: NIHMS1554664-supplement-Sup_DataSet_6.xlsx-GO_Astro_PD-Unnamed_313
Genes (13): CCNL1, IQCB1, LPA, MAP2K1, MAP3K6, PROK2, PSMD1, SPRED1, TMC6, TMEM102, TOPAZ1, WFDC5, XDH

Column: NIHMS1554664-supplement-Sup_DataSet_6.xlsx-GO_Astro_PD-Unnamed_314
Genes (12): ADORA1, CCN1, CEP83, CSNK1G1, CST6, LRTM2, PFKL, PINK1, PLK3, PPP1R14C, SOX2, SPDYA

Column: NIHMS1554664-supplement-Sup_DataSet_6.xlsx-GO_Astro_PD-Unnamed_315
Genes (13): CCAR2, CIMAP3, COX11, EFNA1, NEK10, PHACTR4, PRKACB, PRKCD, RNASE10, SFN, TRPM2, UBXN2A, ZWILCH

Column: NIHMS1554664-supplement-Sup_DataSet_6.xlsx-GO_Astro_PD-Unnamed_316
Genes (13): A2M, APP, BRSK2, CARD16, CDC25A, CEP19, FBXO45, LCK, PROK1, PTK2, RCAN1, RYK, SMPD1

Column: NIHMS1554664-supplement-Sup_DataSet_6.xlsx-GO_Astro_PD-Unnamed_317
Genes (12): ADIPOR1, BBS1, BOK, BRSK2, BTC, CCR1, ILK, JTB, SDC2, SLC2A5, SPINK9, SPRY1

Column: NIHMS1554664-supplement-Sup_DataSet_6.xlsx-GO_Astro_PD-Unnamed_318
Genes (13): CATSPERD, CSF1, GLMN, GRIN1, LRRC3C, MAP3K21, MAPK7, MST1R, PSMA5, THEM4, UBE2C, ZC3H12A, ZEB2

Column: NIHMS1554664-supplement-Sup_DataSet_6.xlsx-GO_Astro_PD-Unnamed_319
Genes (13): ACER2, CCNE2, CD53, CIB1, CLTB, DUSP7, KCTD13, MST1R, NVL, RAC3, SERPINB4, TERF2IP, UBR1

Column: NIHMS1554664-supplement-Sup_DataSet_6.xlsx-GO_Astro_PD-Unnamed_320
Genes (13): ARHGAP35, CALM2, CASP3, CREG1, DUSP7, FBXW8, KDF1, LIMS1, NPY2R, PLK1, SERPINB5, TSPEAR, UMODL1

Column: NIHMS1554664-supplement-Sup_DataSet_6.xlsx-GO_Astro_PD-Unnamed_321
Genes (13): CALM3, CARTPT, CEP43, FCGR2A, GREM1, NLGN1, NPY5R, PIDD1, RPS27A, RUVBL1, SOCS1, UBE2C, UNC119B

Column: NIHMS1554664-supplement-Sup_DataSet_6.xlsx-GO_Astro_PD-Unnamed_322
Genes (13): ARL2, BTLA, DUSP18, ETAA1, F2RL1, FLG2, LINGO1, LRRC3, PSMD2, SFN, SPINK6, SSNA1, SYK

Column: NIHMS1554664-supplement-Sup_DataSet_6.xlsx-GO_Astro_PD-Unnamed_323
Genes (13): CARTPT, CEP295NL, CHMP6, DDIT3, LILRB4, NLRX1, PHB1, PPME1, RALB, ROBO1, RTTN, S100A8, SPRED1

Column: NIHMS1554664-supplement-Sup_DataSet_6.xlsx-GO_Astro_PD-Unnamed_324
Genes (13): ANAPC2, ANKLE2, BMPER, CETN1, COL28A1, DGKQ, DUS2, FRS2, P2RY1, S100A7, TNFRSF18, WFDC10A, ZNF385A

Column: NIHMS1554664-supplement-Sup_DataSet_6.xlsx-GO_Astro_PD-Unnamed_325
Genes (13): CETN1, CIMAP1A, FNIP1, GPER1, ILF2, MIDN, PAK2, SEMA3E, SMPD1, SNCA, SYVN1, TRIM72, ZP3

Column: NIHMS1554664-supplement-Sup_DataSet_6.xlsx-GO_Astro_PD-Unnamed_326
Genes (13): DEGS1, F2R, HAS2, HMSD, ILK, MAN1B1, NAF1, PARD6G, PDCD1, PRKAA2, PSCA, SYK, TMEM107

Column: NIHMS1554664-supplement-Sup_DataSet_6.xlsx-GO_Astro_PD-Unnamed_327
Genes (13): C1orf35, CAMK2N1, CD300A, ELFN1, FBXO39, JCAD, LPAR3, MAPK7, PCARE, PDGFC, SNX18, SOX2, VWC2

Column: NIHMS1554664-supplement-Sup_DataSet_6.xlsx-GO_Astro_PD-Unnamed_328
Genes (13): ARL8A, AURKB, C1QTNF2, CATSPERE, FGG, FRS2, HMGB1, NLRP3, PBK, PLK1, SPINK8, TNFSF15, UBE2U

Column: NIHMS1554664-supplement-Sup_DataSet_6.xlsx-GO_Astro_PD-Unnamed_329
Genes (13): ARIH2, ATF3, CD55, DDIT4, DNHD1, DUSP18, FGA, FGD2, HSPD1, ILK, PINLYP, RCC2, SIAH2

Column: NIHMS1554664-supplement-Sup_DataSet_6.xlsx-GO_Astro_PD-Unnamed_330
Genes (13): APOC2, BDKRB2, CD47, CRK, FGB, HOXB4, LCK, LRRTM1, PHB1, RRH, STK11IP, TBL1XR1, TTBK1

Column: NIHMS1554664-supplement-Sup_DataSet_6.xlsx-GO_Astro_PD-Unnamed_331
Genes (13): ADA, CCDC66, CEP63, CRK, DYNC1LI1, EGFR, GBA1, HEXIM2, KNDC1, NEUROD1, NOD2, UGT1A1, WFDC10B

Column: NIHMS1554664-supplement-Sup_DataSet_6.xlsx-GO_Astro_PD-Unnamed_332
Genes (13): AHSG, DUSP19, FBXL7, GAS6, GPR157, IGF2, NCAPG2, NOD2, PTEN, SRC, STAT3, UGT1A8, ZFAND2A

Column: NIHMS1554664-supplement-Sup_DataSet_6.xlsx-GO_Astro_PD-Unnamed_333
Genes (13): CCL11, CDK12, ELANE, GRIN2A, HMBOX1, IGF2, KLHL11, LDLRAD4, MAPK15, MRGPRX2, PLAC8, RNF149, SERPINB10

Column: NIHMS1554664-supplement-Sup_DataSet_6.xlsx-GO_Astro_PD-Unnamed_334
Genes (13): AURKB, CD300A, DPP4, FOXL2, MACC1, MACIR, PAQR3, PKIG, SERPINF2, SNCA, VLDLR, WASHC2C, WFDC6

Column: NIHMS1554664-supplement-Sup_DataSet_6.xlsx-GO_Astro_PD-Unnamed_335
Genes (13): CHEK2, CORO1B, DIABLO, IQGAP2, MAP4K2, MLST8, NTRK2, PDCD1LG2, RAD23A, RGS14, UGT1A7, USH1G, ZC3H12A

Column: NIHMS1554664-supplement-Sup_DataSet_6.xlsx-GO_Astro_PD-Unnamed_336
Genes (13): ADAM9, CFL1, EFNA1, KNTC1, MAP4K2, NAIP, PAK1, PROS1, PTCHD3, S100A10, SENP2, SHARPIN, TSLP

Column: NIHMS1554664-supplement-Sup_DataSet_6.xlsx-GO_Astro_PD-Unnamed_337
Genes (13): CARD11, CCDC172, CPLX2, GPS1, HEXIM2, NPNT, POU3F2, PRKCD, PTTG2, RPS27L, RPS3, SOCS4, SSH3

Column: NIHMS1554664-supplement-Sup_DataSet_6.xlsx-GO_Astro_PD-Unnamed_338
Genes (13): ADAM9, DAG1, DOK3, DRD2, HSF1, LDB1, PYDC1, RP1L1, SEMA4C, SEPTIN9, SERPINE3, SPRY1, ZNRF2

Column: NIHMS1554664-supplement-Sup_DataSet_6.xlsx-GO_Astro_PD-Unnamed_339
Genes (12): CDCA2, CFAP91, DAB1, DUSP7, LGALS9, NDUFA13, PKIG, PNP, TAOK2, TTBK1, YOD1, YWHAG

Column: NIHMS1554664-supplement-Sup_DataSet_6.xlsx-GO_Astro_PD-Unnamed_340
Genes (12): CARD18, CD3E, DCUN1D2, DNAH2, F2RL1, FABP4, KCTD2, MAP2K1, MAPT, MFHAS1, NET1, SEPTIN5

Column: NIHMS1554664-supplement-Sup_DataSet_6.xlsx-GO_Astro_PD-Unnamed_341
Genes (11): BRSK2, CIB1, ROR2, SEPTIN9, SERPINA11, SOCS6, SPINK1, STOM, TGM2, TIRAP, TMEM259

Column: NIHMS1554664-supplement-Sup_DataSet_6.xlsx-GO_Astro_PD-Unnamed_342
Genes (12): ADRA2A, CCK, DRD1, EFNA1, FZD4, GSN, KLHDC8B, NPLOC4, PKIA, RGS14, SAMTOR, VIT

Column: NIHMS1554664-supplement-Sup_DataSet_6.xlsx-GO_Astro_PD-Unnamed_343
Genes (11): ADGRG1, ADRB2, ALAD, CDK10, DLC1, FBXW8, IL18, MAPK12, MTA1, PTCH1, SOCS5

Column: NIHMS1554664-supplement-Sup_DataSet_6.xlsx-GO_Astro_PD-Unnamed_344
Genes (12): ARL2, BAIAP2, FBXL7, GPER1, GPR183, HDAC3, PDE6G, PLK5, SERPINA5, SURF4, UBC, ZEB2

Column: NIHMS1554664-supplement-Sup_DataSet_6.xlsx-GO_Astro_PD-Unnamed_345
Genes (12): ADAM8, ANAPC2, BTBD9, FBP1, GPS1, HMGB1, KIF18B, KLRK1, MOSMO, PTEN, PTGES2, ZEB2

Column: NIHMS1554664-supplement-Sup_DataSet_6.xlsx-GO_Astro_PD-Unnamed_346
Genes (11): ADAM17, CARD19, DNAH14, EMP2, LCN2, PRNP, RIMS2, ROBO1, SAPCD2, SPOCK3, UBE2G2

Column: NIHMS1554664-supplement-Sup_DataSet_6.xlsx-GO_Astro_PD-Unnamed_347
Genes (12): ACSL1, BTBD6, COMMD3, FMN1, KATNA1, MAP3K2, P2RY1, PTCH1, QARS1, SERPINA3, SYNE3, WNK2

Column: NIHMS1554664-supplement-Sup_DataSet_6.xlsx-GO_Astro_PD-Unnamed_348
Genes (12): ARHGAP12, BDNF, CACUL1, FAF1, GPR15LG, GRK1, LRRC15, LYN, MAP3K2, MRTFA, PTPRJ, YWHAG

Column: NIHMS1554664-supplement-Sup_DataSet_6.xlsx-GO_Astro_PD-Unnamed_349
Genes (11): AGBL4, ATM, CDK1, CDK5R1, DAPK1, DDIAS, GPR37L1, GRM1, PARP14, PRKN, SYCP2

Column: NIHMS1554664-supplement-Sup_DataSet_6.xlsx-GO_Astro_PD-Unnamed_350
Genes (11): ADRA1B, ANGPT1, DACT1, DYNC1H1, GRIN1, LAMTOR1, RGS9BP, SPINK14, TRIB1, UBB, ZNRF1

Column: NIHMS1554664-supplement-Sup_DataSet_6.xlsx-GO_Astro_PD-Unnamed_351
Genes (11): ADORA2B, BLM, CDK1, CFAP73, DAG1, MS4A3, SLITRK1, SRC, TNIK, UBE2H, VDAC2

Column: NIHMS1554664-supplement-Sup_DataSet_6.xlsx-GO_Astro_PD-Unnamed_352
Genes (11): AKAP13, CHRNA9, DSN1, HYAL3, NEK5, NHLRC1, RCC2, SVIL, TSC1, UBB, WNT3A

Column: NIHMS1554664-supplement-Sup_DataSet_6.xlsx-GO_Astro_PD-Unnamed_353
Genes (11): ADORA2B, ALDOA, CALR, MAP3K7CL, MCMBP, NDRG2, PLA2G1B, PODN, SERPINA1, SUMO2, TMEM17

Column: NIHMS1554664-supplement-Sup_DataSet_6.xlsx-GO_Astro_PD-Unnamed_354
Genes (11): ARHGAP42, CD226, CD2AP, CDH4, KISS1, LRRK2, MAP3K5, PDE12, PDGFD, TIAM1, TMEM216

Column: NIHMS1554664-supplement-Sup_DataSet_6.xlsx-GO_Astro_PD-Unnamed_355
Genes (11): CDC42EP4, CDH2, CDK20, DYNC2H1, IL18, KLHL9, NLRP6, PKIA, RNF222, SERPINB2, SPRED1

Column: NIHMS1554664-supplement-Sup_DataSet_6.xlsx-GO_Astro_PD-Unnamed_356
Genes (11): FGF18, FHIT, FPR1, GPR37, IFT140, LRTM2, MISO1, MYADM, NDUFC2, SERPINB13, ZNF830

Column: NIHMS1554664-supplement-Sup_DataSet_6.xlsx-GO_Astro_PD-Unnamed_357
Genes (11): AKAP13, ALK, BAG5, CSNK1A1L, DNAJB13, FER, GHRL, MBP, SH3BP5L, SIAH1, SMC5

Column: NIHMS1554664-supplement-Sup_DataSet_6.xlsx-GO_Astro_PD-Unnamed_358
Genes (11): ADAM8, ANAPC7, DCLRE1A, DDRGK1, DNAH17, F2, INSR, NRG1, PLA2G1B, PPM1E, SMPD1

Column: NIHMS1554664-supplement-Sup_DataSet_6.xlsx-GO_Astro_PD-Unnamed_359
Genes (11): ASPH, CAMK4, CAVIN3, CDK5R2, CENPW, CTDSP2, FGD6, LRP8, MAPK7, PCBP2, RILPL1

Column: NIHMS1554664-supplement-Sup_DataSet_6.xlsx-GO_Astro_PD-Unnamed_360
Genes (11): CCL13, DCTN1, DUSP18, KIT, LPA, LPAR3, LPCAT1, PDGFD, PRKAR1B, PSMD12, PTPN2

Column: NIHMS1554664-supplement-Sup_DataSet_6.xlsx-GO_Astro_PD-Unnamed_361
Genes (11): AMIGO1, BRAF, CIBAR1, CR1, ENPP3, FBXL22, FPR2, PHB1, PTEN, SPIRE2, TBC1D10C

Column: NIHMS1554664-supplement-Sup_DataSet_6.xlsx-GO_Astro_PD-Unnamed_362
Genes (11): CARD16, DYNLT4, FPR1, IST1, NCF1, NFKBID, RABGEF1, RASGRP1, SFN, TAS2R13, TOPORS

Column: NIHMS1554664-supplement-Sup_DataSet_6.xlsx-GO_Astro_PD-Unnamed_363
Genes (11): ALK, CD2AP, CERKL, CHMP6, MAP10, MOS, PPP1R9A, PSCA, PTPRN2, RACK1, RGMA

Column: NIHMS1554664-supplement-Sup_DataSet_6.xlsx-GO_Astro_PD-Unnamed_364
Genes (11): CATSPER4, CCL19, CD300A, FES, INSR, LBH, LRRTM4, PI4K2A, PINK1, SPINK9, SVIP

Column: NIHMS1554664-supplement-Sup_DataSet_6.xlsx-GO_Astro_PD-Unnamed_365
Genes (11): ACE, ANKLE2, BATF, CKS1B, CSF1R, DDRGK1, FBF1, KSR2, PBK, PPP1CB, SERPINB4

Column: NIHMS1554664-supplement-Sup_DataSet_6.xlsx-GO_Astro_PD-Unnamed_366
Genes (11): CALM3, CCT8, CFAP126, DDIT4, HAUS3, LPAR3, MAP3K11, SERPINB5, SMCR8, STYX, TRAK1

Column: NIHMS1554664-supplement-Sup_DataSet_6.xlsx-GO_Astro_PD-Unnamed_367
Genes (11): CNTN2, FGG, FIS1, JUN, KIF19, LMBRD1, PRG3, SYCE3, TRIB1, VAV2, WWP2

Column: NIHMS1554664-supplement-Sup_DataSet_6.xlsx-GO_Astro_PD-Unnamed_368
Genes (11): BDKRB2, FGA, GBA1, KIF4B, KIT, SAA1, SHC1, SMURF1, SPINK13, TACSTD2, WDR5

Column: NIHMS1554664-supplement-Sup_DataSet_6.xlsx-GO_Astro_PD-Unnamed_369
Genes (11): CDA, COL28A1, DEFB114, EFNA5, ETV5, FGB, ING2, MRNIP, PIK3R4, TLR6, UBE2J1

Column: NIHMS1554664-supplement-Sup_DataSet_6.xlsx-GO_Astro_PD-Unnamed_370
Genes (11): CHMP4A, DVL3, DZIP3, FCER1G, FNIP1, HRAS, IFT70B, P2RY6, RGS14, SS18L1, TAF7

Column: NIHMS1554664-supplement-Sup_DataSet_6.xlsx-GO_Astro_PD-Unnamed_371
Genes (10): ABR, DBF4B, EFNA1, FZD4, HMSD, PER1, POU3F2, PTEN, RACK1, WDR5B

Column: NIHMS1554664-supplement-Sup_DataSet_6.xlsx-GO_Astro_PD-Unnamed_372
Genes (10): ATAD3B, CCL11, FMNL1, GNG3, GPS1, MYADM, MYO5A, SPINK8, TRAF6, TRIM13

Column: NIHMS1554664-supplement-Sup_DataSet_6.xlsx-GO_Astro_PD-Unnamed_373
Genes (10): ATG7, CCNE2, CSNK1E, GPX1, OTUD3, PDXK, RASGRP1, ROBO2, SOCS4, TAL1

Column: NIHMS1554664-supplement-Sup_DataSet_6.xlsx-GO_Astro_PD-Unnamed_374
Genes (10): AQP1, CHRNA7, CIB1, CSTB, IL23R, MOS, OTUD7A, PAK2, TOPORS, UBXN2B

Column: NIHMS1554664-supplement-Sup_DataSet_6.xlsx-GO_Astro_PD-Unnamed_375
Genes (10): ADIPOQ, CCL19, CPLANE1, DDR2, ITGB2, PRKN, SERPINB10, SFN, UBA52, USP47

Column: NIHMS1554664-supplement-Sup_DataSet_6.xlsx-GO_Astro_PD-Unnamed_376
Genes (10): BRWD1, CDK5R1, GPX1, MRAP, MYD88, NBEAL2, NPM1, ODAD3, PEA15, TNFRSF6B

Column: NIHMS1554664-supplement-Sup_DataSet_6.xlsx-GO_Astro_PD-Unnamed_377
Genes (10): BCL9L, CAV3, CNGA1, HK3, RNF103, RNF34, SH3RF3, TCIM, VANGL2, WFDC6

Column: NIHMS1554664-supplement-Sup_DataSet_6.xlsx-GO_Astro_PD-Unnamed_378
Genes (10): ABCA4, ARAP1, GET4, KIRREL1, MAP3K11, MAPKAPK2, MUC20, NAIP, PSMC2, SOCS6

Column: NIHMS1554664-supplement-Sup_DataSet_6.xlsx-GO_Astro_PD-Unnamed_379
Genes (10): AGL, CEBPA, CEP290, DUSP19, FZD8, LRRC19, MAPT, PDCD6, SAA1, TRIAP1

Column: NIHMS1554664-supplement-Sup_DataSet_6.xlsx-GO_Astro_PD-Unnamed_380
Genes (10): ARPC5, DUSP8, ECSCR, GBA1, PKHD1, PTTG2, S100A12, SHTN1, TOGARAM1, ZNF622

Column: NIHMS1554664-supplement-Sup_DataSet_6.xlsx-GO_Astro_PD-Unnamed_381
Genes (10): C1QTNF1, CAVIN3, DCC, DEFB114, DNAAF4, EFCAB7, NCSTN, SERPINE3, SOCS3, TGFA

Column: NIHMS1554664-supplement-Sup_DataSet_6.xlsx-GO_Astro_PD-Unnamed_382
Genes (9): CIB1, FCGR3B, IFT54, INAVA, LYN, SOCS5, TLR6, TRPV2, UBE2N

Column: NIHMS1554664-supplement-Sup_DataSet_6.xlsx-GO_Astro_PD-Unnamed_383
Genes (8): BCL2L1, DCTN1, ERN1, FLRT2, LEP, PIGR, PROK2, SEMA4D

Column: NIHMS1554664-supplement-Sup_DataSet_6.xlsx-GO_Astro_PD-Unnamed_384
Genes (9): ADORA1, C15orf62, CARD18, CTSS, HDAC3, HRAS, INPP5J, PTPN11, TMEM231

Column: NIHMS1554664-supplement-Sup_DataSet_6.xlsx-GO_Astro_PD-Unnamed_385
Genes (9): BCL2, COA8, CYS1, FZD4, GP1BA, NEK10, NRXN1, PARVB, S100A11

Column: NIHMS1554664-supplement-Sup_DataSet_6.xlsx-GO_Astro_PD-Unnamed_386
Genes (9): ADIPOQ, BLID, CCDC183, OSTN, PTEN, S100A9, SOCS1, TGFBR2, TRAF6

Column: NIHMS1554664-supplement-Sup_DataSet_6.xlsx-GO_Astro_PD-Unnamed_387
Genes (8): CCNL1, CHRNA7, F2R, LRRK2, PRKN, PRNP, S100A12, TTLL3

Column: NIHMS1554664-supplement-Sup_DataSet_6.xlsx-GO_Astro_PD-Unnamed_388
Genes (9): CSF1R, CXCR1, GRIN2B, MUC20, PRCD, QARS1, RELN, SMYD3, UCN

Column: NIHMS1554664-supplement-Sup_DataSet_6.xlsx-GO_Astro_PD-Unnamed_389
Genes (8): BBIP1, EPGN, FZD8, LRRC15, NR2F2, S100A13, SPDYA, TGFBR2

Column: NIHMS1554664-supplement-Sup_DataSet_6.xlsx-GO_Astro_PD-Unnamed_390
Genes (8): DAZAP2, DTX3L, GNAT3, INKA1, JUN, NFASC, NHERF4, SEMA4A

Column: NIHMS1554664-supplement-Sup_DataSet_6.xlsx-GO_Astro_PD-Unnamed_391
Genes (8): CATSPERZ, IQGAP3, MNDA, NTF3, PDE3A, PRPF40A, RFC4, UBE2N

Column: NIHMS1554664-supplement-Sup_DataSet_6.xlsx-GO_Astro_PD-Unnamed_392
Genes (8): DUSP8, ERBB4, PLXNB2, PRKCD, PSMD6, RELA, RTN4RL1, SLC26A6

Column: NIHMS1554664-supplement-Sup_DataSet_6.xlsx-GO_Astro_PD-Unnamed_393
Genes (8): CIB1, ERN1, IRS2, MST1R, PARP14, PTX3, SRC, TAS2R46

Column: NIHMS1554664-supplement-Sup_DataSet_6.xlsx-GO_Astro_PD-Unnamed_394
Genes (8): AIDA, DAG1, DNASE1L3, DUSP7, FITM2, HGS, PTPN11, TMEM141

Column: NIHMS1554664-supplement-Sup_DataSet_6.xlsx-GO_Astro_PD-Unnamed_395
Genes (7): ALOX12B, ANAPC10, DAB1, MAPK11, NF2, PPBP, SIPA1L1

Column: NIHMS1554664-supplement-Sup_DataSet_6.xlsx-GO_Astro_PD-Unnamed_396
Genes (8): CDC20B, CDC42SE1, CXCL1, HEXIM1, NRXN1, PDE6G, SCAI, TAS2R43

Column: NIHMS1554664-supplement-Sup_DataSet_6.xlsx-GO_Astro_PD-Unnamed_397
Genes (7): F2R, GYG1, KICS2, MAPT, NR2F2, S100A10, SERINC5

Column: NIHMS1554664-supplement-Sup_DataSet_6.xlsx-GO_Astro_PD-Unnamed_398
Genes (8): C1QL4, CARTPT, CCL13, DYNLL2, INKA1, KIF13B, TNK1, ZC3H12A

Column: NIHMS1554664-supplement-Sup_DataSet_6.xlsx-GO_Astro_PD-Unnamed_399
Genes (8): CFAP206, DNM3, NTF3, PHLDA3, PRKCD, RICTOR, RTN4RL2, SOX2

Column: NIHMS1554664-supplement-Sup_DataSet_6.xlsx-GO_Astro_PD-Unnamed_400
Genes (7): AIDA, CDK5, CHRNA9, CSF1R, KEL, PPARA, S100P

Column: NIHMS1554664-supplement-Sup_DataSet_6.xlsx-GO_Astro_PD-Unnamed_401
Genes (7): APEH, EPGN, HEXIM1, LPAR1, PODN, SPRY4, SYK

Column: NIHMS1554664-supplement-Sup_DataSet_6.xlsx-GO_Astro_PD-Unnamed_402
Genes (7): F2RL1, NLRP6, PLCB1, PRKACG, QRICH1, SEMA4D, SPRY4

Column: NIHMS1554664-supplement-Sup_DataSet_6.xlsx-GO_Astro_PD-Unnamed_403
Genes (7): CSF2, GAS6, GFRAL, ITSN2, MISO1, PRKAR1B, STOX1

Column: NIHMS1554664-supplement-Sup_DataSet_6.xlsx-GO_Astro_PD-Unnamed_404
Genes (7): ARC, FRS2, IL31RA, KCTD13, LRRK2, PRKAR1B, TIPE3

Column: NIHMS1554664-supplement-Sup_DataSet_6.xlsx-GO_Astro_PD-Unnamed_405
Genes (7): CCT2, DDIT3, FABP5, IQGAP3, LRRC66, LRRK2, SMURF1

Column: NIHMS1554664-supplement-Sup_DataSet_6.xlsx-GO_Astro_PD-Unnamed_406
Genes (7): BRI3, CXCL17, ILK, INCA1, OPA1, PTPN2, TBX1

Column: NIHMS1554664-supplement-Sup_DataSet_6.xlsx-GO_Astro_PD-Unnamed_407
Genes (7): ADRA2C, BMPR2, CTSB, INCA1, PLK1, PTPN1, TBC1D10C

Column: NIHMS1554664-supplement-Sup_DataSet_6.xlsx-GO_Astro_PD-Unnamed_408
Genes (7): ATP10A, CIB1, DEFA4, LRRTM4, NAB2, NF1, PTPN1

Column: NIHMS1554664-supplement-Sup_DataSet_6.xlsx-GO_Astro_PD-Unnamed_409
Genes (7): ATAD5, CDK10, DCSTAMP, GMFB, GREM1, NF1, SYT3

Column: NIHMS1554664-supplement-Sup_DataSet_6.xlsx-GO_Astro_PD-Unnamed_410
Genes (7): CSNK1E, MAPK11, NKX3-1, RNF152, SERTAD1, SYK, ZGPAT

Column: NIHMS1554664-supplement-Sup_DataSet_6.xlsx-GO_Astro_PD-Unnamed_411
Genes (7): GBA1, GOLGA2, HGSNAT, PDE6G, SKOR2, SRC, ZNF675

Column: NIHMS1554664-supplement-Sup_DataSet_6.xlsx-GO_Astro_PD-Unnamed_412
Genes (7): ADARB1, BLM, DEFB114, GPRC5B, NTF3, PLXNA4, VCP

Column: NIHMS1554664-supplement-Sup_DataSet_6.xlsx-GO_Astro_PD-Unnamed_413
Genes (7): ARPIN, CRK, ENPP1, FFAR4, GRINA, PSMC3, ZNF675

Column: NIHMS1554664-supplement-Sup_DataSet_6.xlsx-GO_Astro_PD-Unnamed_414
Genes (6): CARD9, CCT2, HTT, INKA2, NOD2, PER1

Column: NIHMS1554664-supplement-Sup_DataSet_6.xlsx-GO_Astro_PD-Unnamed_415
Genes (7): C5AR1, CLEC4D, GFRAL, IGF2, MYADM, SPRED2, TWF2

Column: NIHMS1554664-supplement-Sup_DataSet_6.xlsx-GO_Astro_PD-Unnamed_416
Genes (7): CD300A, MAP3K5, PLA2G2A, SERPINB12, SHANK3, SOCS4, STK39

Column: NIHMS1554664-supplement-Sup_DataSet_6.xlsx-GO_Astro_PD-Unnamed_417
Genes (7): ADIPOQ, ADRB3, B2M, CALM1, CUX1, MLST8, PDGFA

Column: NIHMS1554664-supplement-Sup_DataSet_6.xlsx-GO_Astro_PD-Unnamed_418
Genes (6): ANPEP, ELANE, LRRK2, LRRTM3, MAP4K2, NPLOC4

Column: NIHMS1554664-supplement-Sup_DataSet_6.xlsx-GO_Astro_PD-Unnamed_419
Genes (6): ALKAL2, BMI1, CAV3, INKA2, MTOR, RAB4B

Column: NIHMS1554664-supplement-Sup_DataSet_6.xlsx-GO_Astro_PD-Unnamed_420
Genes (6): ADGRG3, CXCL17, INPP5F, LAIR1, LPAR1, SERINC2

Column: NIHMS1554664-supplement-Sup_DataSet_6.xlsx-GO_Astro_PD-Unnamed_421
Genes (6): ADAM9, EEF2, HMGB1, IFT54, PTTG1IP, SPRED2
